Source: Rummagene, which extracts columns of genes from supplementary tables. Genes are given as human symbols even where the study used another organism, and not in the table's order.

Genes (64): DMD, PKHD1, ARSA, PEX1, RECQL4, TINF2, FKTN, PEX26, CTSA, AGXT, TMEM138, TRNT1, ERCC5, STT3A, PC, HSD17B4, OSTM1, UGT1A1, ALG12, GLB1, EIF2AK3, B3GALNT2, GAN, ASPA, NAGLU, RARS2, PCCB, SPINK5, LAMA3, SMN1, PEX14, RAB3GAP1, SUOX, GALC, TBCE, ANTXR2, AP3D1, DLAT, FGFR3, ALDH3A2, TRIP11, DGUOK, VPS33B, PRUNE1, MPV17, HBB, AP3B2, IFT172, PLA2G6, IDUA, NFASC, AMPD2, PGAP3, ETFDH, IBA57, FBXL4, CPS1, ATP8A2, EMC1, ITGA8, RARS1, AARS2, ASL, FRAS1
Column: 12687_2022_Article_584.nxml--Gene
Caption: More CVS procedures (n = 91; 61.5%) were performed than amniocenteses (n = 57; **3**)  Genetic disease in cohort of patients undertaking prenatal genetic diagnosis (PND)AARS2AGXTALDH3A2ALG12AMPD2ANTXR2AP3B2AP3D1ARSAASLASPAATP8A2B3GALNT2CPS1CTSADGUOKDLATDMDEIF2AK3EMC1ERCC5ETFDHFBXL4FGFR3FKTNFRAS1GALCGANGLB1HBBHSD17B4IBA57IDUAIFT172ITGA8LAMA3MPV17NAGLUNFASCOSTM1PCPCCBPEX1PEX14PEX26PGAP3PKHD1PLA2G6PRUNE1RAB3GAP1RARSRARS2RECQL4SMN1SPINK5STT3ASUOXTBCETINF2TMEM138TRIP11TRNT1UGT1A1VPS33B

Paper: PMC8854480
